Paper: PMC11183325
Source: Rummagene, which extracts columns of genes from supplementary tables. Genes are given as human symbols even where the study used another organism, and not in the table's order.

Column: fgene-15-1389630.nxml-TABLE_2-Gene
Genes (5): BCL2, FASLG, GAPDH, IRF9, JAK3
